Paper: PMC9896980 (part 2 of 3)
Gene lists read by software from the paper's tables and supplementary files (Rummagene). Names were converted to human gene symbols, whatever the organism studied; row order is not kept.

Column: DataSheet_3.xlsx-S3_limma_Sev5vsHC_170622-ENSEMBL_gene_ID
Caption: limma_Sev5vsHC_170622.txt  Click here for additional data file
Genes (1108): A3GALT2, ABCA1, ABCA13, ABCB4, ABCD2, ABLIM1, ABLIM3, ABTB3, ACOT11, ACOT9, ACOXL, ACRBP, ACSL1, ACSL6, ACSM3, ACTA2, ACVR1B, ACVR1C, ACVRL1, ADAM12, ADAM23, ADAM9, ADAMTS14, ADAMTS2, ADAMTS5, ADCY4, ADGRD1, ADGRG6, ADM, ADORA2B, AFF3, AGRN, AGTRAP, AIM2, AJAP1, AK5, AKAP12, AKAP6, ALDH1A2, ALDH1L2, ALOX12, ALOX15, ALOX15B, ALOX5AP, ALPK3, AMPD2, AMPH, ANGPT1, ANKRD22, ANKRD34B, ANKRD45, ANKRD9, ANKUB1, ANLN, ANXA3, AOC1, AP3B2, AP5B1, APBA1, APOBEC3A, APOBEC3B, APOL1, APOL4, APOL6, AQP10, AREG, ARG1, ARHGAP23, ARHGAP29, ARHGEF17, ASB2, ASCC2, ASGR2, ASPH, ASPM, ASPRV1, ATF3, ATP2C2, AURKB, AXL, AZU1, B3GALT2, B3GAT1, B4GALT2, B4GALT5, BACE2, BACH2, BAG1, BAK1, BAMBI, BANK1, BATF2, BBOF1, BCAM, BCAT1, BCL2A1, BCL2L14, BCL6, BHLHA15, BICDL2, BIRC5, BMAL2, BMX, BNIP3L, BPI, BRCA2, BRI3, BST1, BST2, BUB1, BUB1B, C10orf105, C12orf42, C1QA, C1QB, C1QC, C1orf226, C3AR1, C4BPA, C5orf47, CA12, CA4, CA8, CACNA1A, CACNA1E, CACNA2D3, CACNB4, CACNG6, CACNG8, CAMK1D, CAMK4, CAMP, CAPG, CAPN13, CAPN5, CARD16, CARD6, CARMIL3, CASS4, CAV1, CAV2, CAVIN3, CCDC141, CCDC71L, CCL2, CCNA1, CCNA2, CCNB1, CCNB2, CCNE1, CCNE2, CCR1, CCR3, CCRL2, CD163, CD177, CD1C, CD1E, CD200R1, CD248, CD274, CD28, CD38, CD4, CD40LG, CD5, CD63, CD96, CDA, CDC20, CDC25A, CDC25C, CDC45, CDC6, CDCA2, CDCA3, CDCA5, CDCA8, CDH2, CDHR3, CDK1, CDKN1A, CDKN1C, CDKN2C, CDT1, CEACAM1, CEACAM6, CEACAM8, CEBPB, CEBPD, CENPA, CEP55, CERCAM, CES1, CFAP298-TCP10L, CHAC1, CHEK1, CHIT1, CHMP5, CHRNA2, CHST8, CIMAP1B, CKAP2L, CKAP4, CLC, CLDN9, CLEC10A, CLEC1B, CLEC4D, CLEC4E, CLEC4F, CLEC5A, CLEC9A, CLIC1, CLIC5, CLMB, CLSPN, CLTCL1, CLU, CMPK2, CMTM1, CMTM5, CNGA4, CNKSR2, CNP, CNR2, CNTNAP2, CNTNAP3, COL17A1, COL19A1, COL4A3, COL5A3, COX6B2, CPA3, CR1, CR2, CRIP2, CRISP3, CRISPLD2, CROCC2, CSMD1, CSRNP1, CST7, CTSA, CTSD, CTSL, CXCL10, CXCR5, CYB5R2, CYP19A1, CYP1B1, CYP7B1, CYSLTR2, DAAM2, DBN1, DBNDD1, DCAF12, DCC, DCHS1, DDAH2, DDIT3, DDIT4, DDX60, DDX60L, DEFA3, DEFA4, DEPDC1, DEPDC1B, DEPP1, DERL3, DHCR24, DHRS9, DHX58, DIAPH3, DLGAP5, DNAAF1, DNAJB5, DOC2B, DOCK1, DOCK4, DOK3, DRAM1, DRAP1, DRC1, DSC1, DTL, DTX3L, DUSP1, DYNC2H1, DYNLT1, DYNLT5, DYRK2, DYSF, DYTN, E2F1, E2F7, E2F8, ECHDC3, EEIG1, EGF, EGFL7, EIF2AK2, ELANE, ELL2, ELOVL3, ELOVL4, EML5, EMP1, ENHO, ENPP3, ENTPD2, EPB41, EPB42, EPHA4, EPHB2, EPOP, EPSTI1, ERFE, ERG, ERICH3, ESAM, ESCO2, ESPL1, ETV7, EVPL, EXO1, EXOC3L1, EXOC3L2, EXOSC4, EYS, FAM117B, FAM153A, FAM174B, FAM20A, FAM8A1, FANCA, FAP, FBLN2, FBLN5, FBXO39, FBXO6, FBXO7, FCAR, FCER1A, FCER1G, FCER2, FCGBP, FCGR1A, FECH, FFAR2, FFAR3, FGF13, FGF9, FGFR2, FIGN, FKBP5, FLT3, FLVCR2, FN1, FOLR3, FOS, FOSL1, FOXC1, FOXM1, FPR2, FRMD3, FSBP, FSIP2, FSTL3, FUT7, FXYD2, FXYD7, FZD5, G0S2, GABRR2, GADD45A, GADD45B, GADD45G, GALM, GALNT14, GAS2L1, GAS6, GATA2, GATA3, GBA1, GBP1, GBP3, GBP5, GBP6, GCNT4, GDF15, GDF7, GGH, GGT5, GINS1, GINS2, GLDC, GLDN, GLMP, GNG5, GOLGA8A, GOLGA8B, GP6, GPD2, GPER1, GPR141, GPR146, GPR157, GPR162, GPR183, GPR20, GPR27, GPR34, GPR82, GPR84, GPRC5D, GRAMD1B, GRAMD1C, GRB10, GRIN3A, GRN, GSDMC, GSG1L, GSPT1, GTPBP2, GTSE1, GYG1, GZMB, GZMK, H1-5, H1-6, H2AC11, H2AC12, H2AC13, H2AC14, H2AC15, H2AC16, H2AC21, H2AC4, H2AC6, H2AC7, H2AC8, H2BC10, H2BC11, H2BC12, H2BC13, H2BC14, H2BC15, H2BC17, H2BC18, H2BC21, H2BC3, H2BC5, H2BC6, H2BC7, H2BC8, H2BC9, H3C1, H3C10, H3C11, H3C12, H3C13, H3C2, H3C3, H3C7, H3C8, H4C1, H4C12, H4C14, H4C4, H4C8, H4C9, HASPIN, HBA1, HBA2, HBB, HDC, HECW2, HELZ2, HEMGN, HERC5, HERC6, HES4, HESX1, HJURP, HK3, HLA-DOA, HLA-DQA1, HLF, HMCN1, HMGB2, HMGB3, HMMR, HOOK1, HP, HPCAL4, HPD, HPN, HRH4, HRK, HSPA6, HTATIP2, HTRA3, ID3, IFI16, IFI27, IFI30, IFI35, IFI44, IFI44L, IFI6, IFIH1, IFIT1, IFIT2, IFIT3, IFIT5, IFITM1, IFITM10, IFITM2, IFITM3, IGF1, IGFBP2, IGFBP7, IHO1, IL10, IL18R1, IL18RAP, IL1R2, IL1RN, IL23A, IL23R, IL27, IL34, IL5RA, INAVA, INHBA, INHBB, INPP4B, INSC, INSL3, INSYN2B, IQGAP3, IRAK1BP1, IRAK3, IRF7, IRF9, ISG15, ISM1, ITGA2B, ITGA7, ITGAM, ITGB8, ITLN1, JCHAIN, JDP2, JPH4, JUN, JUP, KANK2, KCND1, KCNE1, KCNG1, KCNG2, KCNH8, KCNJ15, KCNMA1, KCNN3, KCTD14, KIAA0319, KIAA1958, KIF11, KIF18B, KIF1B, KIF20A, KIF23, KIF2C, KIF4A, KIF5C, KIFC1, KIR2DL4, KIT, KL, KLF1, KLHDC7B, KLHDC8B, KLHL3, KLHL32, KLLN, KLRB1, KNDC1, KPTN, KREMEN1, KRT1, KY, LAMP3, LAP3, LARGE2, LCN2, LGALS1, LGALS3BP, LGALS9, LGALSL, LHFPL2, LHX4, LIF, LILRA4, LILRA5, LILRA6, LILRB4, LILRB5, LMNB1, LMO2, LMOD1, LOC102723475, LOXHD1, LRFN1, LRRN1, LRRN3, LTB4R, LTBP3, LTF, LTK, LY6E, LY6G6C, LYNX1, LYPD2, MAB21L3, MACIR, MAFA, MAFB, MAFG, MANSC1, MAOA, MAOB, MAP1LC3B2, MAP2K6, MAP9, MAPK13, MAPK14, MARCHF8, MARCKS, MARCO, MATCAP1, MCEMP1, MCM10, MDK, MELK, MERTK, MET, MGAM2, MGLL, MGST1, MICU3, MID2, MILR1, MIXL1, MKI67, MKRN1, MMP1, MMP19, MMP8, MMP9, MORN3, MOV10, MPIG6B, MPO, MPZ, MRC2, MS4A1, MS4A2, MS4A4A, MSRB1, MSRB2, MSRB3, MT1E, MT1F, MT2A, MTARC1, MTF1, MX1, MX2, MXD3, MYBL2, MYBPC3, MYD88, MYL6B, MYL9, MYO10, MYRF, MZB1, N4BP3, NAIP, NAPA, NCAPG, NCAPH, NDRG2, NDST1, NECTIN2, NEK2, NELL2, NEURL1, NEXN, NFIL3, NFIX, NFKBIA, NIPSNAP3B, NMT2, NOD2, NOG, NOL3, NOS1AP, NPAS2, NR1D1, NR3C2, NR4A1, NRCAM, NRN1, NRXN1, NSG1, NSG2, NT5DC2, NT5DC4, NT5E, NTNG2, NTSR1, NXPH4, OAS1, OAS2, OAS3, OASL, OLAH, OLFM1, OLFM2, OLFM4, OLIG2, OLR1, OPLAH, OPRL1, OR2B6, OR2W3, OR52B4, OR52H1, OR52I2, OR52K1, OR52K2, OR52M1, ORC1, OSBP2, OSBPL10, OSCAR, OSM, OTOF, P2RY10, PADI4, PADI6, PAIP2B, PAQR6, PAQR8, PARP10, PARP12, PARP14, PARP9, PATJ, PAX3, PBK, PCOLCE2, PCSK9, PDCD1LG2, PDE7B, PDGFRB, PDZK1IP1, PEAK3, PEAR1, PF4, PFKFB2, PFKFB3, PHACTR1, PHC2, PHF11, PHF24, PID1, PIF1, PIK3AP1, PIM3, PITHD1, PKMYT1, PLAAT5, PLAU, PLBD1, PLD4, PLEK2, PLEKHH2, PLK1, PLPP3, PLSCR1, PLSCR2, PLVAP, PLXDC1, PLXNB3, PML, PMP22, PNPLA1, POLQ, POPDC1, PPARG, PPP1R3D, PROK2, PRR16, PRRG4, PRSS33, PRTN3, PRUNE2, PSMF1, PSTPIP2, PTCRA, PTGDR2, PTGFR, PTGR1, PTPN13, PTPRK, PTPRN2, PTPRU, PTTG1, PTX3, PYCR1, QPCT, RAB19, RAB20, RAB24, RAB39A, RAD51, RAD54L, RASGRF2, RASSF6, RCAN3, REC8, RECQL4, REM2, RETN, RGL1, RGL4, RGMA, RHD, RHOBTB1, RIGI, RIN2, RMI2, RNASE1, RNASE2, RNASE3, RNF182, RNF208, RNF213, ROPN1L, RORC, RPH3A, RPL10, RPL3L, RPS23, RPS6KA5, RRAGD, RRM2, RSAD2, RSPH9, RTN1, RTP4, RUFY4, RUMY1, S100A12, S100A6, S100A8, S100A9, SAMD12, SAMD14, SAMD9, SAMD9L, SAMSN1, SAP30, SAPCD2, SAT1, SATB2, SCN1B, SCN5A, SCN9A, SCO2, SCRG1, SDC1, SDC2, SDK2, SEC14L4, SELENBP1, SELL, SEMA3B, SEMA6A, SEPTIN4, SERPINB10, SERPING1, SERPINI2, SEZ6L, SFRP2, SH2D1A, SH3PXD2B, SHCBP1, SHFL, SHISA4, SHISA5, SHROOM4, SIGLEC1, SIGLEC10, SIGLEC11, SIGLEC14, SIGLEC8, SIPA1L2, SKA1, SLA, SLC12A8, SLC16A10, SLC1A3, SLC22A15, SLC25A39, SLC26A8, SLC29A1, SLC2A14, SLC2A3, SLC38A11, SLC3A2, SLC49A3, SLC4A10, SLC51A, SLC5A9, SLC7A11, SLC8A2, SLC9A4, SLCO2B1, SLCO4A1, SLFN12, SMARCD3, SMIM1, SMIM10L2A, SMIM3, SMPD3, SNCA, SNED1, SOCS1, SOCS3, SOFU1, SORCS2, SP100, SPAG5, SPATC1, SPATS2L, SPC24, SPC25, SPDYC, SPHK1, SPIB, SPNS3, SPON1, SPRED1, SPTLC2, SQOR, SRGAP1, SRGAP3, ST14, ST8SIA1, STAB1, STAC3, STAT1, STAT2, STMN3, STRADB, SUCNR1, SUSD4, SYN2, SYN3, SYNPO, SYT17, TAP1, TARM1, TBC1D2, TBC1D3F, TBC1D4, TBC1D8, TBKBP1, TC2N, TCF7, TCN1, TCN2, TCTN1, TDRD7, TDRD9, TEDC2, TENM1, TENM4, TENT5C, TICRR, TIFAB, TIGD3, TIMM10, TIPE3, TK1, TLR2, TLR5, TMEM119, TMEM123, TMEM140, TMEM144, TMEM150B, TMEM158, TMEM255A, TMEM38A, TMEM45A, TMEM67, TMEM92, TMIGD3, TMOD1, TMT1B, TNFAIP6, TNFRSF17, TNFSF10, TNFSF13B, TNFSF15, TNNT1, TNNT3, TNR, TNS1, TOMM40L, TOP2A, TOR1B, TP53I3, TP73, TPPP, TPPP3, TPST1, TPX2, TRABD2A, TRAFD1, TRAT1, TREML1, TRIB1, TRIM2, TRIM21, TRIM22, TRIM25, TRIM5, TRIM58, TRIM6, TRIM69, TRIM7, TRIM71, TRIP13, TRMT9B, TRPM2, TSHR, TSPAN5, TSPAN9, TSPEAR, TTC9, TTK, TTN, TUB, TUFT1, TXNDC5, TYMP, TYMS, UBASH3A, UBE2C, UBE2L6, UBE2S, UBQLNL, UCHL1, UHRF1, UNC93B1, UPB1, UPP1, USP18, USP44, USP53, VAMP5, VEGFA, VNN1, VPS9D1, VSIG1, VSIG10L, VSIG4, WDR49, WDR86, WFDC1, WNT7A, WSB1, XAF1, XKR3, ZBP1, ZBTB16, ZBTB32, ZBTB46, ZCCHC2, ZDHHC19, ZFP37, ZFYVE9, ZNF366, ZNF429, ZNF438, ZNF608, ZNF684, ZNF703, ZNF860, ZWINT

Column: DataSheet_11.xlsx-S11_limma_svreVSmodmld2_200622-gene_symbol
Caption: cases. Complete lists of differentially expressed genes are provided in Supplementary Datasheets S9 - **S11**  limma_svreVSmodmld2_200622.txt  Click here for additional data file
Genes (1437): A3GALT2, ABCA13, ABCB1, ABCC11, ABCC3, ABCC4, ABCD2, ABHD5, ABI3, ABLIM2, ABLIM3, ACCSL, ACE, ACHE, ACKR1, ACOX1, ACSL1, ACSS3, ADAM23, ADAM32, ADAM9, ADAMTS1, ADAMTS10, ADAMTS2, ADAMTS3, ADCY6, ADGRB2, ADGRD1, ADGRE2, ADGRG1, ADGRG3, ADGRG5, ADGRL1, ADIPOR1, ADM, AFF2, AGAP1, AGFG1, AGFG2, AGRN, AHSP, AJAP1, AJM1, AK5, AKAP19, AKAP5, ALAS2, ALDH1A2, ALDH1L2, ALOX12, ALOX15, ALOX15B, ALOX5, ALOX5AP, ALPK1, ALPL, ALS2CL, AMFR, AMIGO1, AMOT, AMOTL1, AMPH, ANK1, ANKRD22, ANKRD33B, ANKRD34B, ANKRD9, ANLN, ANO10, ANO9, ANOS1, ANTXRL, ANXA3, AOC1, AP3B2, APBA1, APBB1, APMAP, APOL3, APP, AQP1, AQP10, AQP9, ARFGEF3, ARG1, ARG2, ARHGAP24, ARHGAP29, ARHGAP6, ARHGEF10L, ARHGEF12, ARHGEF17, ARHGEF37, ARHGEF40, ARK2C, ARL4A, ARL4C, ARMC12, ART4, ARVCF, ASAP2, ASPH, ASPM, ATP10A, ATP2C2, ATP8B4, ATP9A, AUNIP, AURKB, AUTS2, AXIN2, AXL, AZU1, B3GAT1, B3GNT5, B4GALT5, BAMBI, BASP1, BBOF1, BCAS4, BCAT1, BCL11B, BCL2L1, BCL2L15, BCL6, BCL9L, BEND2, BEND7, BEX1, BEX3, BHLHA15, BICDL1, BIN1, BIRC5, BLVRB, BMP2, BMP6, BMX, BNC2, BNIP3L, BPGM, BPI, BTBD19, BTNL3, BUB1, BUB1B, C14orf132, C1orf116, C1orf198, C1orf21, C1orf226, C4BPA, C4orf50, C8orf88, CA1, CA12, CA2, CA4, CACNA1D, CACNA1E, CACNA1H, CACNA2D2, CALD1, CAMK4, CAMKK1, CAMKK2, CAMP, CAPN11, CAPN13, CARD11, CARMIL3, CARNS1, CASTOR2, CATSPERB, CAV1, CAV2, CAVIN2, CBS, CC2D2B, CCDC125, CCDC85C, CCL2, CCL8, CCNA1, CCNB2, CCNJL, CCR3, CCR5, CCR7, CD151, CD160, CD163, CD163L1, CD177, CD2, CD24, CD247, CD28, CD300E, CD3D, CD3E, CD3G, CD4, CD40LG, CD5, CD55, CD59, CD6, CD63, CD7, CD8A, CD8B, CD9, CD96, CDA, CDC20, CDC25A, CDC25C, CDC34, CDC42BPA, CDC45, CDC6, CDCA2, CDCA3, CDCA5, CDH1, CDH6, CDHR3, CDK1, CDK18, CDKN1C, CDKN2C, CDKN2D, CEACAM1, CEACAM4, CEACAM6, CEACAM8, CEBPD, CEBPE, CENPA, CENPF, CEP126, CEP55, CEP78, CERCAM, CETP, CFAP298-TCP10L, CFAP45, CFAP54, CFAP77, CFH, CHIT1, CHPT1, CHRNA2, CHST12, CHST8, CIMAP2, CIT, CITED4, CKAP2L, CKAP4, CLDN9, CLEC10A, CLEC12A, CLEC12B, CLEC1B, CLEC2L, CLEC4D, CLEC4E, CLEC4F, CLEC5A, CLIC2, CLIC3, CLIC5, CLTCL1, CLU, CMBL, CMKLR1, CMPK2, CMTM2, CMTM4, CMTM5, CNN1, CNR1, CNTNAP3, CNTNAP3B, COL10A1, COL13A1, COL17A1, COL6A2, COL6A3, COL7A1, COL9A2, COLGALT2, COLQ, CORIN, COX6B2, CPD, CPEB4, CPNE2, CPNE3, CR1, CR1L, CRACD, CRACR2B, CREB3L1, CREB5, CREG1, CRISP2, CRISP3, CRISPLD2, CRTAM, CSF1R, CSF2RA, CSGALNACT1, CSGALNACT2, CST7, CSTA, CTDSPL, CTNNAL1, CTSG, CTSW, CTTN, CUX2, CX3CR1, CXCR5, CXCR6, CYBRD1, CYGB, CYP19A1, CYP26C1, CYP2S1, CYP2U1, CYP4F22, CYSLTR2, CYSTM1, CYYR1, DAAM2, DACH1, DAGLA, DAPK2, DCAF12, DDIAS, DDX60, DEFA3, DEFA4, DEGS2, DENND11, DENND2C, DEPDC1, DEPDC1B, DEPP1, DGAT2, DGKH, DGKK, DHCR7, DHRS3, DHX58, DIAPH3, DIP2C, DIPK1B, DLG3, DLG5, DLGAP5, DLL1, DMTN, DNAAF11, DNAH10, DNAH7, DNAJC3, DNAJC6, DOC2B, DOK3, DOK6, DPY19L3, DRAM1, DRC2, DSC2, DTHD1, DTX3, DUSP1, DYNC1I1, DYNLT5, DYRK2, DYRK3, DYSF, DZIP1L, E2F1, E2F3, E2F7, E2F8, ECHDC3, EDAR, EDARADD, EEIG1, EFCAB12, EFHC2, EGF, EGFL7, EHD2, EHD3, EIF2AK1, ELANE, ELL2, ELOVL7, EMB, EMID1, EMILIN1, ENPP5, ENTPD1, ENTPD2, ENTPD7, EOMES, EPAS1, EPB41L4A, EPB42, EPCAM, EPHA2, EPHB2, EPHX2, ERBB2, ERFE, ERG, ERGIC1, ERICH3, ERLIN1, ESAM, ESPL1, ESPN, ETS2, EVL, EXOC3L1, EXT1, F12, F13A1, F5, FAAH2, FABP2, FAM151B, FAM169A, FAR2, FASLG, FAT1, FAT4, FAXDC2, FBN1, FBN2, FBXL13, FBXO9, FCAR, FCER1A, FCGBP, FCGR1A, FCMR, FCRL3, FCRL6, FECH, FGD4, FGF13, FGF2, FGFBP2, FHDC1, FHL1, FHL2, FIGN, FKBP5, FKBP9, FLOT1, FLOT2, FLT1, FLT3, FLT4, FMNL3, FN1, FOLR3, FOXC1, FOXM1, FOXO3, FPR3, FRMD4A, FRMPD3, FSTL1, FSTL3, FSTL4, FTH1, FURIN, FUT7, FZD9, GABARAPL2, GABRR2, GADD45A, GADD45G, GALNT14, GARIN1A, GAS2L1, GATA1, GATA3, GBE1, GCA, GCLM, GCNT4, GDE1, GFOD2, GGH, GGT5, GIMAP5, GJB6, GLDC, GLDN, GLIS2, GLRX5, GLT1D1, GMPR, GNAQ, GNAZ, GNG11, GNLY, GOLGA7B, GP1BA, GP6, GP9, GPA33, GPR141, GPR15, GPR153, GPR160, GPR174, GPR18, GPR20, GPR27, GPR68, GPR84, GPRC5D, GPSM2, GPX1, GRB10, GRIK4, GRIN3A, GRINA, GSN, GSTM5, GTSE1, GUCY1B1, GYG1, GYPA, GYPB, GYPC, GZMA, GZMB, GZMH, GZMK, GZMM, H1-5, H2AC11, H2AC12, H2AC13, H2AC14, H2AC4, H2BC11, H2BC13, H2BC14, H2BC17, H2BC3, H3C12, H3C2, H3C3, H3C8, H4C13, H4C3, HAPLN3, HASPIN, HBA1, HBB, HBD, HBQ1, HDC, HDGF, HEATR9, HEG1, HEPACAM2, HERC5, HERC6, HES4, HESX1, HGF, HIVEP3, HJURP, HK3, HLA-DPA1, HLA-DPB1, HLA-DQA2, HLA-DRB1, HLA-DRB5, HLX, HMBS, HMGB2, HMGB3, HP, HPCAL4, HPGD, HPN, HRH2, HROB, HSPA1A, HSPA4L, HTRA3, HYCC2, ICA1, ICOS, IER3, IFI27, IFI44, IFI44L, IFIT1, IFIT1B, IFIT2, IFITM2, IGF1, IGF1R, IGF2BP2, IGFBP2, IGFBP3, IGFBP4, IGSF9B, IKZF2, IKZF3, IL12RB2, IL18R1, IL18RAP, IL1R1, IL1R2, IL21R, IL2RB, IL33R, IL4I1, IL4R, IL7R, IMPA2, INAVA, INHBA, INHBB, INPP4B, INSC, INSL3, INSR, IQGAP3, IQSEC3, IRAK3, IRF2BPL, IRS2, ISG15, ITGA2B, ITGA7, ITGA9, ITGAM, ITGB3, ITGB4, ITGB5, ITK, ITPKC, JAG1, JAKMIP2, JAM3, JCHAIN, JDP2, JUP, KANK2, KAZN, KBTBD6, KBTBD7, KCNE1, KCNG2, KCNH2, KCNH3, KCNJ15, KCNJ2, KCNK5, KCNMA1, KCNN3, KEL, KIAA0825, KIAA1671, KIF11, KIF14, KIF18B, KIF19, KIF1B, KIF20A, KIF21A, KIF26A, KIF26B, KIF27, KIF2C, KIF3C, KIF4A, KIFC1, KIR2DL1, KIR2DS4, KIR3DL1, KIR3DL2, KL, KLF1, KLF12, KLF14, KLF5, KLF7, KLHDC7B, KLHDC8A, KLHL2, KLHL29, KLHL3, KLHL8, KLRB1, KLRC1, KLRC2, KLRC3, KLRC4, KLRD1, KLRF1, KLRG1, KLRK1, KREMEN1, KRT1, KRT72, KRT73, LAG3, LAMA2, LAMC1, LAMP3, LAPTM4B, LAT, LCK, LCN2, LDHA, LEF1, LGALS2, LGALS3BP, LGALS9B, LGALSL, LGR6, LHFPL6, LHX1, LHX4, LIF, LILRA4, LILRA5, LIMK2, LIN7A, LINGO2, LIPH, LIPN, LLGL2, LMTK1, LOC102723475, LOX, LOXHD1, LOXL1, LPL, LRATD2, LRFN3, LRG1, LRRC70, LRRN1, LRRN3, LSMEM1, LTA4H, LTBP1, LTF, LY6E, LY6G6F, LY9, LYNX1, M1AP, MAB21L3, MACIR, MACROH2A2, MAF, MAFG, MAGEE1, MAK, MAN1A1, MAN1C1, MAN2A2, MANSC1, MAOA, MAOB, MAP1A, MAP1B, MAP2K3, MAP3K15, MAPK14, MAPKAPK2, MAPRE3, MARCHF2, MARCHF8, MATK, MBOAT2, MCEMP1, MCF2L2, MCM10, MCOLN2, MCTP2, MCU, MED12L, MEGF9, METTL9, MFAP3L, MFSD2B, MGAM, MGAM2, MGLL, MICALL2, MID2, MIMS2, MISP3, MKI67, MKNK1, MLNR, MMP1, MMP25, MMP8, MMP9, MMRN1, MPIG6B, MPL, MPO, MPP1, MRAS, MROH6, MS4A3, MSRB1, MSRB3, MTARC1, MTURN, MTX1, MX1, MXI1, MYADM, MYB, MYBL1, MYBL2, MYBPC3, MYCL, MYL9, MYLK, MYO10, MYO1B, MYO6, MYO7B, MYOM2, MZB1, NATD1, NAV2, NCALD, NCAM1, NCAPG, NCF4, NCR3, NECAB1, NECTIN2, NECTIN3, NEDD4L, NELL2, NEURL1, NFATC2, NFE2, NFIB, NFIL3, NFKBIA, NIBAN1, NKD1, NLRC3, NLRC4, NMNAT2, NMT2, NMUR1, NNMT, NOCT, NOG, NOS1AP, NQO2, NR2E1, NR3C2, NR4A1, NR6A1, NRGN, NRP1, NSG1, NSG2, NSMF, NSUN7, NT5DC2, NT5M, NTN4, NTSR1, NUAK1, NWD1, NXF3, OAS2, OAS3, OAZ1, OIT3, OLAH, OLFM1, OLFM2, OLFM4, OLFML2A, OLR1, OMG, OPLAH, OR2B6, OR2W3, OR6K3, OR6N1, OR6N2, ORM1, ORM2, OSBP2, OSM, OTOF, OTUD7A, OTX1, P2RX1, P2RY10, P2RY6, P4HA2, PACSIN1, PADI2, PADI4, PAK6, PANX2, PAQR9, PARD3, PARP15, PBX1, PCBP3, PCNX2, PCOLCE2, PCSK6, PCSK9, PCYT1B, PDE2A, PDE3A, PDE5A, PDE9A, PDGFC, PDGFD, PDGFRB, PDLIM1, PDZD4, PDZD8, PDZK1IP1, PEAR1, PECR, PF4, PFKFB2, PFKFB3, PGD, PGLYRP1, PGRMC1, PGS1, PHACTR3, PHC2, PHF24, PHLDB2, PHLPP1, PHTF1, PI3, PID1, PINK1, PIP4P2, PIP5K1B, PIWIL4, PKD1L3, PKHD1L1, PKMYT1, PKP2, PLA2G7, PLAAT4, PLAU, PLB1, PLBD1, PLCG1, PLCH1, PLCH2, PLCXD2, PLD1, PLD4, PLEK2, PLEKHA1, PLEKHB1, PLEKHF1, PLIN4, PLIN5, PLOD2, PLPP3, PLPPR3, PLXDC1, PLXNA2, PLXNB3, PLXNC1, PNMA3, PNPLA1, PNPLA2, PNPT1, PODN, POLQ, PPARG, PPBP, PPM1H, PPM1K, PPP1R3B, PPP2R2B, PRDM5, PRDX2, PRDX5, PRF1, PRKAR2B, PRKCH, PRKCQ, PRKG1, PRLR, PROK2, PROM1, PROS1, PRR5L, PRRT4, PRSS23, PRTFDC1, PRTN3, PRUNE2, PSTPIP2, PTCH1, PTCRA, PTGDR, PTGDR2, PTGDS, PTGES, PTGFR, PTGS1, PTH2R, PTMS, PTPRF, PTPRM, PTPRN, PTX3, PXYLP1, PYCR1, PYGL, PYHIN1, QPCT, R3HDM4, RAB13, RAB19, RAB2B, RAB31, RAB32, RAB36, RAB6B, RALB, RALGAPA2, RAP1GAP, RASGRF2, RASGRP1, RASL11A, REPS2, RETN, RFLNB, RFX2, RGL4, RGS12, RGS16, RGS18, RGS6, RHAG, RHCE, RHD, RHOBTB1, RILPL1, RIOK3, RIPOR3, RLN3, RNASE1, RNASE2, RNASE3, RNF10, RNF11, RNF125, RNF144B, RNF182, RNF208, RNF24, ROPN1L, RORA, RORC, RPH3A, RRAGD, RRM2, RSAD2, RSPH14, RSU1, RTL6, RTN2, RTN3, RTP4, RUFY4, RUNDC3A, RUNX3, S100A11, S100A12, S100A8, S100A9, S100P, S1PR2, S1PR5, SACK1A, SAMD14, SAMD3, SAMD4A, SAMSN1, SAP30, SAPCD2, SARDH, SASH1, SBK1, SCD, SCD5, SCN1B, SCN5A, SCN9A, SCRG1, SDC1, SDC3, SDC4, SDK1, SEC14L5, SELENBP1, SELENOP, SELP, SEMA4A, SEMA4C, SEMA6A, SEMA6B, SERINC2, SERPINB1, SERPINB10, SERPINE1, SEZ6L, SGMS2, SGSM1, SH2D1A, SH2D1B, SH2D2A, SH2D4A, SH3BGRL2, SH3PXD2B, SH3TC2, SHCBP1, SHROOM2, SHROOM4, SIAH2, SIDT1, SIGIRR, SIGLEC1, SIPA1L2, SIRPA, SIRPG, SKA1, SKAP1, SLC11A1, SLC18A2, SLC1A3, SLC1A7, SLC22A14, SLC22A15, SLC22A16, SLC22A4, SLC24A3, SLC25A37, SLC26A8, SLC27A2, SLC28A3, SLC2A14, SLC2A3, SLC2A4, SLC2A5, SLC30A4, SLC35F3, SLC37A3, SLC40A1, SLC49A4, SLC4A1, SLC4A10, SLC4A4, SLC51A, SLC5A9, SLC6A19, SLC6A9, SLC7A11, SLC8A1, SLC8A3, SLC9A4, SLC9D1, SLCO4A1, SLCO4C1, SLFN12L, SLFN14, SLFN5, SLPI, SMAP2, SMARCD3, SMIM1, SMIM24, SMIM3, SMIM5, SMOX, SNED1, SNX3, SOCS3, SOCS5, SOD2, SORBS3, SORCS2, SORL1, SORT1, SOS2, SOX13, SOX6, SPARC, SPATC1, SPATS2L, SPC24, SPC25, SPEF2, SPINK8, SPOCD1, SPOCK2, SPON1, SPON2, SPRY3, SPTA1, SPTB, SPX, SRCIN1, SRGAP1, SRGN, SRPK1, ST3GAL5, ST6GALNAC3, ST6GALNAC6, ST8SIA1, ST8SIA5, STAB2, STAT4, STOM, STON2, STOX2, STRADB, STXBP5, SUCNR1, SULT1B1, SUSD4, SYN2, SYTL2, SYTL4, TACSTD2, TAGLN2, TAL1, TALDO1, TARM1, TBC1D4, TBC1D8, TBX21, TBXA2R, TC2N, TCF7, TCN1, TCP11L2, TDRD9, TDRP, TEAD3, TECPR2, TENM1, TENT5C, TESMIN, TESPA1, TEX2, TFDP1, TFF3, TFPI, TG, TGFA, TGFB1I1, TGFBI, TGFBR3, TGM2, THBS1, THEMIS, TICRR, TIFAB, TIGIT, TIMP1, TIMP3, TIMP4, TIPE3, TJP3, TK1, TLCD4, TLE2, TLR2, TLR3, TLR5, TLR7, TM4SF19, TMC5, TMCC2, TMED8, TMEM119, TMEM158, TMEM204, TMEM229B, TMEM253, TMEM255A, TMEM268, TMEM38A, TMEM40, TMEM45A, TMEM51, TMEM52B, TMEM54, TMEM86A, TMEM88, TMEM92, TMIGD3, TMOD1, TMT1B, TMX4, TNFAIP6, TNFRSF25, TNNT1, TOP2A, TP53I11, TP53I3, TP73, TPM1, TPPP3, TPRG1, TPST1, TPX2, TRABD2A, TRAF5, TREML1, TRHDE, TRIB2, TRIM10, TRIM58, TRIM9, TRIP13, TRIQK, TRPM2, TRPM6, TSC22D3, TSEN54, TSPAN2, TSPAN9, TSPO, TSPO2, TTC16, TTC21A, TTC24, TTC39B, TTC7B, TTK, TTYH2, TUBA4A, TUBB1, TWIST2, TXN, TYMS, UBAP1, UBASH3A, UBB, UBE2C, UBE2J1, UBTD1, UBXN6, UCHL1, UGCG, UHRF1, ULK1, UPB1, UPP1, USP18, VEGFC, VEPH1, VNN1, VNN2, VSIG1, VSIG10, VSIG4, VSTM1, VWF, WASF1, WASF3, WDFY3, WFDC1, WIPI1, WNT5B, WNT7A, XAF1, XCL2, XK, YBX3, YOD1, YPEL4, YWHAH, ZAP70, ZBTB16, ZDHHC14, ZDHHC19, ZFYVE28, ZNF281, ZNF287, ZNF365, ZNF385D, ZNF469, ZNF483, ZNF540, ZNF600, ZNF608, ZNF618, ZNF683, ZNF703, ZNF793, ZNF831, ZSWIM5, ZWINT
